Source: Rummagene, which extracts columns of genes from supplementary tables. Genes are given as human symbols even where the study used another organism, and not in the table's order.

Genes (9): RPL13A, RHOA, ROCK2, VEGFA, COL2A1, NCAM1, CDH2, ROCK1, SOX9
Column: mmc1.docx-1-Gene_of_Interest
Caption: Supplementary data 1

Paper: PMC6481516
